Paper: PMC7692293
Gene lists read by software from the paper's tables and supplementary files (Rummagene). Names were converted to human gene symbols, whatever the organism studied; row order is not kept.

Column: biomedicines-08-00471.nxml--Unnamed_0
Caption: expression display a significant prognostic value as far as overall survival (p < 0.05, **Table 1**)  Survival analysis correlating PTGs and PNGs to NB aggressivenessCovariateMCM2FGF2CA9ADMSERPINF1TINF2SNAI1BMI1ANGPT1DDIT3LIG4STMN1CCL2BIRC3TEKSOX10OCLNACSL4XIAPERCC5
Genes (20): ACSL4, ADM, ANGPT1, BIRC3, BMI1, CA9, CCL2, DDIT3, ERCC5, FGF2, LIG4, MCM2, OCLN, SERPINF1, SNAI1, SOX10, STMN1, TEK, TINF2, XIAP
